Paper: PMC7967939
Source: Rummagene, which extracts columns of genes from supplementary tables. Genes are given as human symbols even where the study used another organism, and not in the table's order.

Column: ol-21-05-12614.nxml--Mutated_gene
Caption: FAM135B, CDKN2A, JUN, CDKN2B, ROS1, AXL, SETD2 and CCNE1 were significantly associated with myxofibrosarcoma (**Table IV**)  Association between mutated genes and sarcoma subtypesNCOR1GID4LRP1BRB1AURKBGLI2RICTORMAP2K4STK24TNFSF13BCCNE1PRKDCPTENCCND3FGF10BRD4PRKACARETIL7RTP53AKT2FAM135BCDKN2AJUNCDKN2BROS1AXLSETD2KDM6AKITCDK4MDM2FRS2FUSLRP1MYBPTPN11TYK2SS18CREB3L1PDK1TET1EWSR1EPHB1FEVVGLL3
Genes (46): AKT2, AURKB, AXL, BRD4, CCND3, CCNE1, CDK4, CDKN2A, CDKN2B, CREB3L1, EPHB1, EWSR1, FAM135B, FEV, FGF10, FRS2, FUS, GID4, GLI2, IL7R, JUN, KDM6A, KIT, LRP1, LRP1B, MAP2K4, MDM2, MYB, NCOR1, PDK1, PRKACA, PRKDC, PTEN, PTPN11, RB1, RET, RICTOR, ROS1, SETD2, SS18, STK24, TET1, TNFSF13B, TP53, TYK2, VGLL3
